Paper: PMC13687070
Gene lists read by software from the paper's tables and supplementary files (Rummagene). Names were converted to human gene symbols, whatever the organism studied; row order is not kept.

Column: v1.xml-Table_1-Gene
Genes (36): ACVR1, ATM, ATR, BAP1, BRAF, BRCA2, CCND1, CCND3, CCNE1, CDK4, CDKN2A, CHEK2, EGFR, ERBB4, ERCC4, EZH2, FGFR1, FGFR2, IDH1, JAK2, KIT, MET, MTAP, NF1, NRAS, PBRM1, PIK3CA, PIK3CD, PPP6C, PTCH1, PTEN, RAF1, RRAD, SF3B1, SMARCB1, XRCC2
